Gene lists read by software from the paper's tables and supplementary files (Rummagene). Names were converted to human gene symbols, whatever the organism studied; row order is not kept.

Genes (443): ABCA1 ABCC2 ABCC3 ABCC8 ABCG2 ACACA ACAD8 ACO2 ACTG1 ACTN4 ADAM10 ADH1A ADRB1 ADRB3 ADSL AGRN AHR AKAP9 ALDH3A2 ALDH3B1 ALOX15 ANXA11 APC AQP1 AQP4 AREG ARNT ASL ASPA ATG5 ATP5PD ATR ATXN1 AURKA AVP B2M BACH1 BACH2 BBC3 BCL2A1 BCL6 BCR BDKRB2 BGLAP BLK BLOC1S1 BMP4 BRAF BRCA2 BSG C3 C5 C5AR1 CACNA1A CACNA2D1 CALB2 CAMK2G CAMK4 CAMKK2 CANX CAPN2 CAPN3 CASP4 CCK CCL11 CCNB1 CCNF CCR5 CCR7 CD274 CD28 CD34 CD38 CD46 CD55 CD69 CD86 CDC25C CDH2 CDH5 CDK6 CDKN2B CFAP410 CFI CHCHD2 CHEK1 CHGA CHMP2B CIITA CLIC1 COX15 CPQ CR1 CTSG CTTN CUL1 CUL3 CX3CR1 CXCL16 CXCL2 CXCR1 CYB5A CYP11A1 CYP17A1 CYP19A1 CYP20A1 CYP21A2 CYP2C8 CYP3A5 CYP4F2 DAXX DDAH1 DDC DECR1 DEPDC5 DGKQ DHFR DIABLO DMPK DNAJC13 DNM2 DSP DUOX1 DUSP19 DYNC1H1 DYRK1A DYSF EDNRB EEF2 EIF2AK4 ELAVL1 ENC1 ENDOG EPHA4 EPHX2 ERCC8 ERO1A ESR2 EZH2 FAAH FABP1 FADD FAM120A FANCD2 FASN FCGR3A FECH FGF7 FH FIG4 FIS1 FKBP1B FMO2 FMO4 FMR1 FOXJ1 FOXO4 FRZB FTH1 FTL FYN GAA GADD45A GADD45B GADD45G GAL GDF15 GFER GH1 GIGYF2 GLA GLS GLT8D1 GPX5 GPX8 GRIN1 GRIN2A GRM1 GSN GSTM4 GSTM5 GZMB H2BC21 H3C14 HAMP HAO1 HBEGF HDAC2 HDAC9 HERPUD1 HK1 HK2 HLA-A HNF1A HPRT1 HPSE HPX HRH1 HRH2 HSPA14 HSPA6 HSPG2 HYOU1 IFNAR1 IGF2BP2 IKBKG IL11 IL12B IL16 IL1RAPL2 IL23A IL2RB IL3 IL33 IL6R ISG15 ITGA2 ITGB3 JAZF1 JUNB KCNE2 KCNT1 KIAA0319L KIT KL KLRK1 KRT18 LAMP1 LANCL1 LBR LCAT LGALS1 LIN28B LPA LPL LYRM4 MAP3K1 MAP3K11 MAPK12 MAPK13 MAPK7 MAPK8IP1 MAPKAPK5 MCU MDH1 MDH2 MECOM MGMT MICB MKI67 MLYCD MMD MMP14 MMP7 MMP8 MRAP MRPS34 MSN MSR1 MT-CO3 MTA1 MTTP MUC1 MUC5AC MUTYH MYD88 MYLK NCAM1 NCF4 NDUFA1 NDUFA13 NDUFS6 NDUFS7 NEDD8 NEFL NEK1 NES NFU1 NOD2 NOSIP NOSTRIN NQO2 NR1H2 NR2C2 NTF4 ODC1 OSM OTC OXTR PDE4A PDGFB PDGFRB PDIA3 PDK1 PDLIM4 PEPD PEX5 PF4 PFKM PGAM5 PGK1 PHYH PIGA PIK3C3 PIK3R2 PKD1 PKP2 PLCB1 PLD1 PML PNKP POU5F1 PPARD PPIG PPOX PPP3CA PPP5C PRDM10 PRKCG PRKCZ PRPH PSIP1 PTGIS PTPA PTPN3 PTPRC PTX3 PYCR1 PYCR2 PYGM RAD51 RAG2 RARA RBP4 RCAN1 RETN RNASE3 ROCK1 RORA RPA1 RPTOR RRM2B RTN4 RUNX2 RYR3 SCARA3 SCARB1 SCGB1A1 SCN4B SCP2 SDC1 SELENOK SELENOP SELENOT SELL SENP3 SERPINF1 SERPINH1 SET SFTPB SFTPD SFXN4 SIAH1 SIRT6 SLC11A2 SLC19A3 SLC25A1 SLC25A27 SLC2A4 SLC40A1 SLC4A1 SLC7A1 SLC7A11 SLC8A1 SMAD2 SMPD1 SNCB SOCS1 SORCS2 SORD SORL1 SOX2 SPARC SREBF1 STIP1 SULT1A3 SUMO1 TACO1 TACR1 TALDO1 TARS2 TAT TCF7L2 TEK TFEB TIMP2 TLR5 TLR6 TLR7 TLR8 TMEM161A TNFRSF10A TNFRSF10B TNFRSF11B TNFSF11 TNFSF4 TNIP1 TOP1 TP53INP1 TPI1 TPK1 TPPP3 TRAF2 TRPV4 TTPA TYRP1 UBC UBE2D2 UBQLN1 UBQLN2 UBQLN4 UCN UCN2 UNC13A UNG UTRN VAPB VASP VCL VDR VEGFC VIPR1 VKORC1L1 VNN1 VPS13C VTN WRN XRCC5 XRCC6 YAP1 YBX1 ZC3H12A ZFAND1
Column: 41598_2023_46813_MOESM1_ESM.docx-0-Gene_Symbol
Caption: Figure **1**  Supplementary Information

Genes (454): A2M ABCB1 ABCC1 ACE2 ACOX2 ACSL4 ACTA1 ACTB ACTN2 ADA ADAM17 ADAMTS13 ADCY10 ADH1C ADM ADORA2A ADPRS AHSP AIF1 AKR1A1 AKT2 ALAD ALDH1A1 ALDH3A1 ALDH9A1 ALOX12 ALOX5 AMPD1 ANG ANGPT1 ANGPT2 ANK2 ANXA2 AOX1 APAF1 APOB AR ARG2 ATF2 ATF3 ATP13A2 ATXN3 BACE1 BAD BAG3 BAK1 BCHE BCL2L11 BECN1 BIRC5 BMP2 BRCA1 BRF2 BTD C4A C4B CACNB4 CALB1 CALM2 CALM3 CAMP CARS2 CASP2 CASP7 CBS CCL3 CCL4 CCN2 CCNA2 CCR6 CCS CD4 CD44 CD79A CD80 CDC42 CDH1 CDK1 CDK4 CDKN1B CEBPB CFH CFLAR CFTR CHCHD10 CHKA CHUK CLEC4A CNTF COA8 COL2A1 COQ2 COX6B1 CPOX CR2 CREBBP CRHR1 CRYAA CSF2 CSF3 CSK CST3 CTSB CTSD CXCL1 CXCL10 CXCL12 CXCL9 CXCR3 CXCR4 CYC1 CYP27A1 CYP2A6 CYP2B6 DAO DAPK1 DCTN1 DDAH2 DES DHCR24 DLG4 DLST DMD DNAH8 DNAJB1 DNASE1 DNMT1 DRD1 DRD3 DRD4 DRD5 DSPP DYNLL1 E2F1 ECE1 EDNRA EIF2AK1 EIF2AK2 EIF2B3 EIF2B4 EIF4E EIF4EBP1 EIF4G1 ELK1 ELN ENO1 ENO2 EP300 EPAS1 EPHA3 EPHX1 EPRS1 EPX ERBB2 ERBB4 ERCC6 F5 F8 FCGR2A FCGR2B FCGR3B FDXR FGF1 FGFR1 FKBP5 FKRP FLT1 FMO1 FOXM1 FOXP3 G3BP1 GAD1 GAP43 GCLM GFM2 GHRL GJA1 GLE1 GLO1 GLS2 GLUD1 GLUD2 GNAS GP1BA GRB2 GRIA1 GRIN2B GRM5 GRN GSS GSTA2 GSTA4 GSTO2 GYG1 H2AC18 H2AX HBA1 HCRT HDAC1 HGF HLA-B HMGCL HMGCR HNF4A HNRNPA1 HSD17B10 HSP90AB1 HSPA1B HSPA9 HSPB2 HTR2C HTR3A IAPP IDH2 IDO1 IFNA1 IFNB1 IGF1R IGF2 IGF2BP1 IGF2R IKBKB IL15 IL2RA IL5 INSR IRAK1 IREB2 IRF1 IRF5 IRS1 ISCU ITGAL ITGB1 ITGB2 ITIH4 ITPR1 JAK1 KCNE1 KCNJ2 KCNJ5 KCNMA1 KCNQ1 KIF1B KLF2 KLF4 KRT8 LAMP2 LCK LCN2 LGALS3 LONP1 LPO LRPPRC LTA LTF LYN MAP2 MAP2K6 MAP2K7 MAP3K7 MAPK11 MAPKAPK3 MATR3 MBL2 MBP MCL1 MFN2 MIF MME MMP13 MMP3 MRPL44 MRPS14 MRPS16 MRPS22 MSH2 MSRB3 MT-ND3 MT-ND4 MT-ND6 MT3 MTFMT MTHFR MTR MTRFR MYH6 MYO9A NAGS NAMPT NAT2 NDRG1 NDUFA10 NDUFA6 NDUFA9 NDUFB9 NDUFS1 NDUFS2 NDUFS8 NEFH NEIL1 NFE2L1 NGFR NLRP1 NLRP3 NME1 NOL3 NR1H4 NRAS NRF1 NRG1 NTF3 NTHL1 NTRK1 NTRK2 NTS OPA1 OPRD1 OPTN OSGIN2 OXA1L OXR1 OXT PAH PCNA PDCD1 PDGFRL PDIA2 PDYN PECAM1 PENK PEX11B PEX12 PFN1 PIK3C2A PIK3CB PIK3R1 PKLR PKM PLA2G2A PLA2G4A PLAT PLAUR PLCG1 PLG POR PPIA PPP1R15A PRKAB1 PRKCA PRKD2 PRKG1 PSEN2 PTPN1 PTPN22 PTS PVALB PXN QDPR RAB5A RAF1 RB1 RELA REST RHOD RNF112 RPS6KA5 RPS6KB1 RXRA S100A8 S100A9 S100B SCN2A SCN4A SCO1 SCO2 SDHAF2 SERPINA1 SERPINA3 SESN1 SETD2 SETX SGK1 SIGMAR1 SIL1 SIRT3 SLC17A5 SLC18A2 SLC1A1 SLC1A2 SLC25A13 SLC25A3 SLC6A2 SLPI SMAD4 SMARCA4 SNCAIP SNTA1 SOCS3 SPR SRF SRXN1 STAT4 STK11 STK24 STK25 STK39 STK4 STUB1 SUMO2 SYK SYP TAF15 TBK1 TBP TFAM TGFA TGFB2 TGFB3 TGFBR1 TGFBR2 TGM2 THBS1 TIA1 TJP1 TLR3 TLR9 TNFAIP3 TNFRSF1B TNFSF10 TOR1A TP73 TPM1 TPT1 TRAP1 TRIM21 TRPA1 TRPV1 TSC1 TSFM TTR TUBA1B TYK2 TYMP UBE2L3 UCHL1 UCP1 UCP3 VARS2 VHL VIM VIP XIAP XRCC1
Column: 41598_2023_46813_MOESM1_ESM.docx-0-Gene_Symbol_1
Caption: Figure **1**  Supplementary Information

Genes (436): AARS2 ABCD1 ABL1 ACAD9 ACADL ACADM ACADS ACADVL ACE ACHE ACO1 ACOX1 ACP1 ADCYAP1 ADH5 ADIPOQ ADRB2 AGER AGT AGTR1 AIFM1 AKR1B1 AKT1 ALB ALDH2 ANXA5 AOC3 APEX1 APOA1 APOE APOH APP ARG1 ASS1 ATF4 ATF6 ATM ATP2A2 ATP5F1A ATXN2 BAX BCL2 BCL2L1 BDNF BLVRB BMP6 C1QBP C9orf72 CACNA1C CACNA1S CALCA CALM1 CALR CASP1 CASP3 CASP8 CASP9 CASQ2 CAT CAV1 CAV3 CCL2 CCL5 CCND1 CD36 CD40 CDK2 CDK5 CDKN1A CDKN2A CDKN3 CHAT CHKB CLU CNR1 COMT COX5A CP CPT1A CPT1B CPT2 CRAT CREB1 CRH CRP CRYAB CS CSF1 CTLA4 CTNNB1 CXCL8 CYB5R3 CYBA CYBB CYCS CYGB CYP11B2 CYP1A1 CYP1A2 CYP1B1 CYP2C19 CYP2C9 CYP2D6 CYP2E1 CYP3A4 DBH DDIT3 DLD DNM1L DRD2 DUSP1 ECHS1 EDN1 EEF1A1 EGF EGFR EGR1 EHHADH EIF2AK3 EIF2S1 ELAC2 ELANE ENG EPO ERN1 ESR1 ETFA ETFB ETFDH ETS1 F2 F3 FARS2 FAS FASLG FGF2 FMO3 FN1 FOS FOXO1 FOXO3 FUS FXN G6PD GAPDH GBA1 GCDH GCH1 GCLC GDNF GFAP GFM1 GGT1 GLRX GLRX2 GLUL GPT GPX1 GPX2 GPX3 GPX4 GPX7 GSK3B GSR GSTA1 GSTM1 GSTM2 GSTM3 GSTO1 GSTP1 GSTT1 GTPBP3 H6PD HADH HADHA HADHB HBB HBG2 HFE HIF1A HLA-DRA HLA-DRB1 HMGB1 HMOX1 HMOX2 HP HRAS HSD17B4 HSF1 HSP90AA1 HSP90B1 HSPA1A HSPA4 HSPA5 HSPA8 HSPB1 HSPD1 HTR1A HTR2A HTRA2 HTT ICAM1 IDH1 IFNG IGF1 IL10 IL13 IL17A IL18 IL1A IL1B IL1R1 IL1RN IL2 IL4 IL6 INS ITGAM JAK2 JUN KCNH2 KDR KEAP1 KNG1 KRAS KRIT1 LDLR LEP LMNA LOX LRRK2 MAOA MAOB MAP2K1 MAP2K3 MAP2K4 MAP3K5 MAPK1 MAPK10 MAPK14 MAPK3 MAPK8 MAPK9 MAPKAPK2 MAPT MB MDM2 MECP2 MET MGST1 MMP1 MMP2 MMP9 MPO MSRA MSRB1 MSRB2 MT-ATP6 MT-CO1 MT-CO2 MT-CYB MT-ND1 MT-ND2 MT-ND5 MTO1 MTOR MYC MYH7 NCF1 NCF2 NDUFA12 NDUFAF2 NDUFB8 NDUFS3 NDUFS4 NDUFV1 NDUFV2 NFE2L2 NFKB1 NFKBIA NGB NGF NOS1 NOS1AP NOS2 NOS3 NOTCH1 NOX1 NOX4 NPM1 NPPA NPPB NPY NQO1 NR3C1 NR3C2 NR4A2 NUDT1 OGDH OGG1 OLR1 OPRM1 OSER1 OSGIN1 OXSR1 P4HB PARK7 PARP1 PC PDE5A PDHA1 PGD PIK3CA PIK3CG PINK1 PLA2G6 PLA2G7 PLAU PNPT1 POLG POMC PON1 PON2 PON3 PPARA PPARG PPARGC1A PPIF PRDX1 PRDX2 PRDX3 PRDX4 PRDX5 PRDX6 PRKAA1 PRKAA2 PRKCB PRKCD PRKD1 PRKN PRL PRNP PRODH PSEN1 PTEN PTGS1 PTGS2 PTK2 PTK2B PTPN11 RAC1 RAC2 REN RHOA RPS27A RYR1 RYR2 SCN5A SDHA SDHAF1 SDHB SDHC SDHD SELE SELENON SELP SERPINE1 SESN2 SGCB SHC1 SIRT1 SIRT2 SLC18A3 SLC1A3 SLC22A5 SLC25A20 SLC25A4 SLC2A1 SLC5A7 SLC6A3 SLC6A4 SMAD3 SNAP25 SNCA SOD1 SOD2 SOD3 SP1 SPP1 SQSTM1 SRC SST STAT1 STAT3 SUOX TAC1 TARDBP TECRL TERT TF TFRC TGFB1 TH THBD TIMP1 TLR2 TLR4 TNF TNFRSF1A TP53 TPH1 TPO TRDN TREM2 TREX1 TRMT10C TRPM2 TSC2 TSPO TTN TUFM TXN TXN2 TXNIP TXNRD1 TXNRD2 TYR UCP2 UGT1A1 VCAM1 VCP VDAC1 VEGFA VWF XBP1 XDH
Column: 41598_2023_46813_MOESM1_ESM.docx-0-Gene_Symbol_2
Caption: Figure **1**  Supplementary Information

Paper: PMC10638393
